Paper: PMC9047956
Source: Rummagene, which extracts columns of genes from supplementary tables. Genes are given as human symbols even where the study used another organism, and not in the table's order.

Column: Table1.xlsx-Table_S2-Supplementary_Table-S2_DEG_results_for_single-cell_analysis
Caption: Click here for additional data file
Genes (1717): TSPO, MSRB2, CSNK1E, BCL6B, C1orf162, PTPRM, RNF213, FBLIM1, PDGFB, RGS3, DHRS7, SIVA1, MRPL12, SF3B6, RPS29, VWA1, INA, FMNL1, PARP14, TCEA2, LRP10, RNASE1, STRAP, SDC3, NSMCE3, CSRP2, FYB1, C12orf57, TNFRSF12A, DDX3Y, FLNB, SPARC, ETV3, TSPAN4, TSPAN14, PAFAH1B3, AGPAT2, RANBP2, NR4A1, CMTM3, FOXD3, ITGA1, TMEM184B, TPM1, CEP170, HLA-DRB5, TCIM, JPT1, AQP1, CDC37, SELENOW, WDR11, RNF130, LPP, ZFP36L1, GUCY1A1, TYMP, TRIM22, SERPINB6, SOCS1, FABP6, HLA-DRA, LGALS3, IDI1, ZNF706, NSG1, ATOX1, USF2, PGF, KIF21A, COL4A1, TNC, PARVB, CCDC112, SOS1, CTNND1, DNAJA1, PSME2, PTPRB, PREX1, FHDC1, HNRNPA1, NOTCH3, TMEM123, SCT, CD3E, TFPI, ANAPC11, TSPYL2, GLRX, ARL6IP5, PSMB5, SH2B3, FDPS, PHOX2A, EGR1, KDELR3, CLEC2B, B2M, PHLDA3, ACAP1, SMCO4, ARHGEF12, MGST2, DYRK2, CD69, PSMB9, POLB, H4C3, PRCP, RAC1, ID3, PLXND1, CD74, ECM1, VIM, NMI, PMP22, IRF2BP2, MYL12A, COL6A2, CD40, LPAR6, FBN1, GAS6, BIRC3, MS4A6A, SLCO2B1, MXRA8, PYCARD, SET, PDIA4, LIMD2, PECAM1, CSF1R, BLVRA, LTB, CCT4, PTPN12, SWAP70, STAB1, SELENOS, MFSD1, GRB10, RNF149, ANXA1, GNAS, C1S, SLC40A1, TRABD, LGALS3BP, TFAP2A, LXN, ACVRL1, MYL12B, STK17B, SPINT2, MYCN, ACTR2, WDR1, SRP9, FOS, ID4, CCT3, TGFB1, OSTC, EMILIN1, BOD1, MFSD12, TENM3, TMED9, PTPRG, TMEM88, PTN, LBH, RTN3, TUBB2B, PLK2, RHOBTB3, HNRNPDL, NFKBIZ, HMGN2, DUSP5, TIMP2, LRRN3, UGCG, LSP1, FOSB, RAPGEF1, L1CAM, WWTR1, HMOX1, DNAJC4, IFI35, CRIM1, RCSD1, SPRY1, TCL1A, DOCK6, GBP1, TNFSF13B, PLAUR, GASK1B, SYT11, SYT1, JUNB, DPYSL3, CTSH, ELK3, LDB2, CCND2, PRDX4, SPPL2A, SEMA3F, N4BP2L1, SDC2, GNL3, LAPTM4A, GPR65, H1-10, CCN1, ITGA5, H1-0, EHD2, AKR1A1, DUSP26, HPF1, MAST4, PRKD2, CPVL, ARLN, RAPGEF5, CXCR3, MYL6, IGFBP7, MACF1, MRPS26, CD163, NNMT, CTSA, LYPD1, PHPT1, ARL1, REEP5, MYH9, SOD2, DERL3, PLS3, COX7A1, PRKCB, CALM2, NUCB2, CRTAP, JAG2, RPL36AL, HES1, ARPC1A, CAP1, ROCK2, FCHSD2, EFCAB14, HCST, MPEG1, BANK1, IFI6, PDGFA, SNRPD1, CD79B, SMCHD1, GAPDH, NAMPT, METRN, GCSH, TPP1, IL34, NHP2, PLPPR3, PLAC8, SELENOP, NOSTRIN, LMO4, FMNL3, COMMD6, ELF1, FILIP1, RUFY3, GLCCI1, H2AC6, ARPC3, KCNS3, EMP2, CLIC1, NEK8, ARPC1B, MAP2, KLHL23, SH3GLB1, MAP1B, CAPG, TNFSF10, CD3D, LAMP2, CCL2, ACTA2, TPGS2, PLIN3, CD46, IVNS1ABP, INAFM1, ABRACL, DST, TXN, COL12A1, ESAM, HDAC7, RNASE6, TMEM109, MEF2C, ANXA11, PDE4B, CSTB, GNG5, RAB13, CDH5, ACADVL, TPM3, LILRB4, EGLN3, PDLIM7, APOE, FAM177A1, RBMS3, MACROH2A2, EMP3, RALB, CAVIN2, JOSD2, RBFOX2, LMNA, CD86, CREG1, RCN3, EDNRA, TIMM13, NT5DC2, PLSCR1, CD24, NRXN1, CTSC, IGFBP2, PLOD3, ACTG1, PHOX2B, EVA1B, ARPC5, HERPUD1, GNG12, PLA2G7, TMEM141, ADA2, UQCRH, POLR2A, PEG10, VCL, DDX3X, PLEKHO1, CALU, PTMS, RAB31, FBLN1, DNASE1L3, DDX18, IRF1, KTN1, ETS1, CD37, GPX4, SDF4, MAP4, RPL38, DBNL, FKBP1A, PHLDA2, OAS2, LAMC1, NOP53, COL5A2, AGTRAP, SFT2D2, TNS1, RTN4, SRSF5, NPDC1, KLF6, GLIPR1, TCEAL7, EFNB2, ZEB2, PTPN2, EFEMP2, SEZ6L2, C12orf75, TCAF1, SRGN, ITGAV, LCK, PPP1R14B, GATA3, TIE1, YBX1, RANBP1, CNPY2, ST13, MDH1, LGALS13, STX11, ZNF704, TNFAIP6, SP110, ABHD17A, HSPB1, STING1, PRCD, BTN3A2, SDHD, NME1, ZYX, DRAM2, TLE5, PLD4, SERINC3, CD3G, MZB1, ITGB2, ARL3, DDIT4, NHERF2, IGSF6, TUBB6, S100A4, TPM2, LMO2, NIBAN3, CHN1, PREX2, TUBA1C, HIF1A, RER1, NOTCH4, SPTSSA, RBPMS, PARK7, TP53I11, G3BP2, PLCG2, IFNGR2, ISL1, FKBP4, ZEB1, PLXDC1, NFIC, VCAM1, GPSM3, ABI3, CDC42EP1, COX7A2, IPO11, FKBP9, FRMD4B, GPBP1, SERP1, LAMTOR4, SQSTM1, TAGLN, TLN1, CNOT6L, PTGDS, LGMN, SCG2, QKI, AKAP13, ATP5MC1, CAPNS1, MYCT1, MAP1LC3A, NGLY1, PHGDH, EDNRB, SPI1, HIGD1B, MS4A4A, SMOC2, ALYREF, IQGAP2, RGS19, BZW2, FNDC3B, FCER1G, ANXA6, PARVA, HLA-DQA1, RPAIN, CDYL, ARID5B, BCAP31, CD48, RBMS2, DBI, H2AC25, HSPG2, CENPX, SULF2, CCN2, MRPS23, BCAS2, REL, FSTL1, PSMC5, CTSL, IDS, GLUL, DYNLRB1, TSHZ2, CNPY3, COL1A2, RPS27, PPIC, ETS2, HNMT, PLP2, CD79A, PPIF, GDAP1L1, RAP1A, RGS1, DAG1, CORO1A, AGRN, YME1L1, CD4, SNRK, LAMB2, EFNA1, PINK1, CD7, GADD45B, CHGA, CASP1, TMBIM6, TMOD3, SHISA5, ITGA2B, GALNT18, ERH, WAS, UBE2J1, CAST, NPL, KHDRBS1, RAB34, UBE2L6, CTSW, FTL, RPL37A, NUCB1, PTOV1, SERPINH1, INSR, TTYH1, OSTF1, C1R, EPSTI1, RGS12, CST3, GIMAP7, EPB41L2, RBM38, SYNGR2, SPATA6, HEXA, TRAF4, EHD4, ROBO4, CCND1, CORO7, CCL4L2, MTX2, KCNJ8, PALLD, EPS8, ZFP36, BCAR1, MFGE8, RARRES2, BCL2L11, CX3CL1, PFN1, CCPG1, MLLT11, COL6A1, MGP, CYTIP, A2M, OAS1, ST3GAL4, MAP3K2, PTPN6, PNRC1, ARPC2, TIPE1, TNFAIP3, VWF, LYZ, RAC2, S100B, THY1, SIPA1, GSTK1, PHB2, DDX1, RPL10, HMGA1, MPG, NCOA4, POLR2I, JAG1, SOX4, DDR2, PRDX2, GBP4, CCDC85B, BEX1, IGFBP4, ICAM3, SOX18, CHST15, CYTL1, LUZP1, CTSD, IFRD1, SH3BP5, FERMT3, PLEKHG1, GCA, NDUFC2, CD84, BEX2, MX2, LYN, DYNC1I2, DUSP21, MEIS2, CKS1B, CAMK2N1, S100A6, CYB5A, AFAP1L1, PPT1, BIRC2, FAU, PSME1, NFKBIA, HAND2, ERG, ARHGDIB, MARCKSL1, SEMA5A, FGD5, KDELR1, SNX32, KCNMA1, FKBP10, CRMP1, C3AR1, CTSZ, MAP3K20, MAPT, ISG20, MS4A1, UTRN, ABHD2, ELAVL4, HLA-DMB, RPS27L, MMP14, DUSP6, SERPINB1, PDLIM5, IL10RA, LY6E, CYBA, DNAJC1, CTSK, SEC31A, TMEM255B, DYSF, BACE2, NPC2, COL5A1, RTN1, PCDHGA12, ANXA5, ADGRF5, APBB1IP, PPM1F, NABP1, GZMB, HDAC2, YPEL5, TBXAS1, PDIA3, COL15A1, GJA1, MAFB, IFT25, HNRNPAB, RPL6, NFKBID, COX4I2, SERTAD1, ARHGAP29, CCDC186, CRIP2, SH3BGRL3, PSMB8, CARD16, SERF2, ILF2, ANXA13, HMX1, VPREB3, TMEM59L, PLPP3, SHANK3, CNN3, ATP1B1, CLDN5, TUBA1B, TSPAN9, TIMP3, S100A10, ABI2, PSAP, CD55, ANKRD10, SLC44A2, ARHGAP18, RUBCN, ITGA2, FYTTD1, ZFHX3, SCP2, VASP, NINJ1, TMED10, CCL5, GSTA4, MAML2, HNRNPA0, CYB5R3, SFT2D1, PEBP1, CALCRL, LDHB, TM4SF1, SCG5, EFHD2, PCBD1, GPR4, NECTIN2, CLIC4, DBN1, HYI, TPST2, FUCA1, TACC1, COX6A1, SMIM14, GMFG, IER3, CCT5, EPAS1, CDKN1A, CORO1C, GGT5, CD2AP, CDH13, MAB21L1, MIA, C1QA, CREM, HDGFL3, IFI27, PNP, MYO10, LIMA1, OGT, ENTPD1, RILPL2, GRN, CIITA, UNC93B1, SLC25A4, CD2, CD52, ATXN10, DNAJB1, CPE, LGALS1, LRRCC1, APRT, ATP5F1B, YWHAH, RPS28, MT1E, TAP2, RGS21, RAMP1, FLT4, SMPD3, ABCC9, TAGLN2, NCF4, MBNL1, CYP2E1, RASIP1, GAA, RHOH, COTL1, ATP5IF1, DHPS, C1orf54, FERMT2, C1QC, SUMO2, MT1X, ITPRIPL2, GZMM, MTUS1, CD83, TPI1, HLA-DQB1, DCTN3, KDR, PDLIM2, DUSP22, NICOL1, ADA, CDH2, DSTN, CDK2AP2, TCF4, CD9, TNFAIP2, CYYR1, PRMT1, CLEC4C, EIF4A1, MKNK2, RNH1, KLF4, RNF13, IER5, CUEDC2, CSRP1, SMARCA4, DPYSL2, ACP5, FKBP2, ECE1, IFIT1, CIB1, FAM53C, IL1B, VASH1, S1PR1, NCOR2, ADAM15, ACTN4, ID1, EGFL7, EIF4EBP1, DCTN2, ERBB3, ERP29, TIMP1, FOXS1, TMEM176A, GZMA, MYL9, HLA-E, SPON2, MOB1A, HSPD1, EEF1A2, ENO2, IGFBP5, SELENON, RPS6KA2, YWHAQ, BHLHE40, FOSL2, FOLR2, SP100, GNA15, CBX4, SLC15A4, PGRMC1, BMPR2, LIMS1, AHNAK2, RAB20, CCT6A, FILIP1L, CEMIP2, SNCG, NDRG1, SCG3, CELF4, BCL11A, RGS11, PHF11, PLEC, MAGEF1, MYO6, BLOC1S1, OAS3, DUSP2, MIF4GD, NGFR, CKB, TM4SF18, RDX, SLFN5, FSTL3, SNX3, PRNP, SYNPO, NDUFB9, VAMP5, PTK2, UACA, IQGAP1, CEP15, VAT1, FRZB, IL6ST, TMEM59, IFNGR1, PILRA, RAC3, PFKFB3, GUK1, PICALM, LY96, TGFBI, KLF10, TMSB15A, KDELR2, BMP1, RABAC1, NFE2L2, RNF115, SNTB2, HCK, DTD1, LAMA4, GDF11, KLF2, CD53, SERPINF1, RASSF4, SNX21, MYBL2, NDNF, IFI44L, LOXL2, PFDN2, PRSS23, DOCK9, LILRA4, COPRS, TSPO2, SPIB, IFI27L2, SPCS1, FGL2, MICOS10, CAVIN3, FKBP3, TPM4, SEMA3C, CASP4, ZFP36L2, ETV6, PODXL2, IFITM1, CCL3L1, TMEM14A, TNFRSF14, VMP1, PRMT9, CUTA, SNX31, PTPRE, TSC22D3, FUOM, TUSC3, SH3BGRL, GPM6B, DAB2, ATP5F1A, SEC61B, CAT, HIP1, MAP1A, CAVIN1, PTTG1IP, RPL11, COL5A3, H2AJ, PPP1R15A, PLCB1, PLAC9, MS4A7, NR3C1, SH3BGRL2, H2AZ1, JAML, CBX1, SIGIRR, MAPKAPK2, SLC25A6, BACH1, PLP1, NOTCH1, APLP2, PDIA6, IKZF1, MCRIP1, KIF1A, PAXX, KCTD12, TYROBP, FCGR2A, FABP5, CAMLG, HSBP1, FXYD6, TMEM165, TUBB2A, ADISSP, BID, MAP3K11, MMRN2, MIF, GSTO1, ATP6V0E1, BRI3, TUBB, HLA-DPA1, RAN, EIF4A3, ICA1, ORAI1, FAM241A, RHOC, PLAAT4, CD63, IFI44, SMAP2, CFD, BTG1, CENPV, TNFRSF4, LAMB1, SGK1, NDUFAB1, EVL, MXRA7, SERPING1, ATP6AP2, HLA-DMA, NREP, LAPTM5, BASP1, DUSP11, ANGPTL2, CD164, FLT1, CD68, CXXC5, CDC42SE2, CHGB, PPIB, PCBP2, FAM43A, C1QTNF4, MYEF2, BST2, SRSF7, DUSP12, SELENOF, UBR4, WARS1, PCDH17, AP1S2, LRP1, SEC14L1, HLA-DRB1, IER2, DGKH, LST1, AP2S1, IFITM3, PLEK, SMG1, CYGB, NOP56, EEA1, DCHS1, COL3A1, XBP1, CLEC14A, PEAK1, CPQ, NPM1, PARP9, HIGD1A, ZFAND5, RHOG, BANF1, TGFBR2, CTSS, UCP2, BLVRB, PLVAP, SYPL1, SCARB2, PLPP1, NR2F2, RAMP2, TTC9B, COA3, LCP1, CYBB, RAP1B, DCK, B4GALT1, PCOLCE, SELL, MAOA, CFH, VGLL4, PIM3, JUN, HMGB1, UBAC2, TINAGL1, SNRPE, DIPK2B, ADGRA2, MYO1C, CORO1B, FLNA, MT2A, ITM2C, GNAI2, H3-3A, NUCKS1, SEL1L3, MCAM, SLC20A1, MAP1LC3B, GPNMB, DNAJC12, VSIR, JAK1, PLD3, PHACTR1, PHF14, PXDN, FAT1, CLEC11A, MDFIC, HSP90AB1, DUT, NUPR1, TPT1, RNASET2, ITGA11, M6PR, ELAVL3, WASF2, SSPN, NCKAP1L, JAM3, HLA-F, KHDRBS3, TSPAN3, C11orf96, PCSK1N, SKIL, SDCBP, SPHK1, SPRY4, SH2D3C, DKK3, PDGFRB, NBL1, C5AR1, ZC3HAV1, HPCAL1, ARL2, TOMM20, TAMALIN, XAF1, SLC15A3, TMSB4X, LOXL1, CCT8, HES4, CNP, AHNAK, TNIP1, DNAJB9, NAGK, QDPR, LIPA, TRIP6, COL6A3, MNDA, YES1, GUCY1A2, MX1, NNAT, EEF1D, EMP1, TMEM176B, MALT1, KIDINS220, SHFL, TAP1, RHOA, FSCN1, MEF2A, CD247, ZNF331, PKIG, NES, PPA1, CFLAR, CBR1, COL9A3, RGCC, PIK3R3, HRAS, STMN1, RSU1, CCL3, XPNPEP2, TMEM243, GUCY1B1, TMSB10, CEBPD, SPARCL1, ERC2, COXFA4L2, RGS5, TBX2, PHACTR2, CLN8, CIRBP, COL4A2, POLR2L, SOX10, HSPH1, OAZ1, GNS, PLIN2, PTPRC, RGS10, OLFML2A, TCP1, APP, SAT1, TMEM50A, RFLNB, FAM114A1, ERN1, CCNI, HSPA5, MAGED2, KANK3, HECW2, YWHAG, FRMD4A, ARL4A, GNG4, TJP1, RBP5, TTC3, NEURL1B, ACTB, STOM, HCLS1, DUSP1, STMN2, VAMP8, TMEM219, SOX11, EIF2AK4, VAMP3, IRF4, REXO2, COX7A2L, HYAL2, MMP2, CTNNB1, TNFRSF1A, SAMD9, GARRE1, HEY1, DDX24, NCF1, CD59, SOCS3, NFIA, GTF2I, CCNB1IP1, CMTM6, YBX3, ARID3A, CCDC88A, EIF2AK2, MARCKS, CDH6, PODXL, MYO1B, ADAP2, PPFIBP1, PABPC1, CTSB, TAX1BP3, ATG101, JCHAIN, SUB1, RASL12, AIF1, RPLP1, GPX8, APEX1, PIK3C2A, GSN, FOXO3, GAP43, ECSCR, IDH3A, CTNNAL1, EID1, HOMER3, TAGLN3, HLA-DPB1, ICAM1, SMS, SELENOK, SAMSN1, H1-2, COL7A1, CXCL16, EIF3L, IL18, ASAH1, ILK, PPM1K, ATF3, GABARAPL2, PRKG1, SAMHD1, TSPAN18, INPP4A, AKAP12, NCAM1, CRYAB, PFDN4, DCAF7, HLA-B, STK4, JUP, COL8A1, BEX3, FNBP1, RRAS, NIPSNAP1, PRRX1, STK17A, VEGFB, KIF5C, CLEC7A, THBS1, RAI14, GEM, COL18A1, RACK1, TNFRSF1B, RCN1, CCS, UPP1, SELENOM, HEG1, OAF, AREG, LHFPL6, CHMP1B, PHLDA1, LAMP1, UNC5B, ATP1B3, MLF2, CALD1, SSR3, RBP7, PON2, CBX5, ACTN1, SPTBN1, PTPRZ1, GYPC, IRF7, ADGRL4, ANXA2, ITGA6, HTRA1, BCAM, SSR4, CD300A, ZNF428, ITGA3, CLEC12A, PRXL2A, BGN, SVIL, DCX, NR4A2, LAIR1, TSPAN11, RHOB, MCL1, ENAH, PEA15, GIMAP8, CDH11, CYSTM1, RPL4, ID2, SKAP2, FN1, GNG3, DRD4, FHL3, DCBLD2, ENG, CAV1, THEMIS2, RASGRP3, EIF1B, LRPAP1, GIMAP1, CD44, PLAAT3, RHOJ, ISG15, TRAM1, GDI1, NRP1, OFD1, PTPN1, EZR, LAP3, SCPEP1, PLAT, SKA2, ITM2B, COL1A1, ITM2A, TSPAN13, CD14, TLCD3B, TUBA1A, NFIB, SLC7A7, TBCB, NT5C3B, SLC25A5, AEBP1, HSPA1A, IFITM2, REEP3, RAB11A, SLC25A51, MIMS2, HLA-C, GNG7, BCL2A1, ANGPT2, ARHGEF17, LY86, CDH19, TXNIP, PALMD, SPCS3, IFI16, LDLRAD4, EMCN, CD248, TMOD1, AOAH, COX5A, TAPBP, JCAD, RBP1, KDM6B, FCGRT, CLIC3, LYL1, MGAT1, CTNNA1, CAV2, SOD3, GPR183, GAS7, C1QB, SEMA3B, IL3RA, OLFML2B, AOPEP, RPL23, JUND, RAB11FIP1, MBNL2, YWHAE, A1BG, RCN2, NDRG2, SMC3, CCL4, NFIX, DAP, UBC, HACD3, NID1, BEX4, SAMD9L, TP53I13, GIMAP4, RAMP3, CADM1, METRNL, LGALS12, APOC1, MAP3K8, APLP1, PDLIM1, TCEAL9, SYNGR1, RCAN1, GTF2B, CCNL1, LAPTM4B, BCAP29, TDO2, CREB3L2, RPS12, NTM, SH3PXD2A, PRR13, GIMAP6, CYB561A3, ARL4C, ICAM2, MT-ND1, RGS16, COMT, DLL4, NOPCHAP1, TGM2, VDAC2, MDK, MSRB3, STAT1, OLA1, HVCN1, TNS2, ARL16, RSRP1, STMN3, S100A11, LIMCH1, EPHX1, TGFB1I1, IL32, DDAH2, RRAS2, STMN4, SNX2, P4HA2, CCDC102B, RASGEF1B, MCM7, TMEM204, GNB1, USP22, RPL22L1, HMG20B, F2R, S100A13, CDC42EP5, GNG11, MPRIP, CCT7, PCBP4, DAD1, UBE2E3, MYDGF, NR4A3, PTCRA, CHAF1A, LUC7L3, FAM167B, NPY, CCDC50, CALR, CALCOCO2, IRF8, ITGB1, CALM1, ANK2, CXCL8, MPP1, MZT2B, SLC7A5, CD34, OAZ2, FXYD5, RGS2, CXCR4, LITAF, APOLD1, EVI2B, GPC1, NIBAN2, GAL, CD99, ZFAT, HSP90B1, RAB32, MRPL17, LEPROTL1, UCHL1, CD151, SPATS2L, HNRNPU, TRIOBP, FZD4, COLGALT1, ADAM10, RPL28, DTX3L, PMEPA1, PDLIM4, SGCE, ALOX5AP, PDCD4, RRBP1, MYL6B, FTH1, TNS3, MDH2, S100A16, ADAR, NRP2, FRMD6, TSC22D1, CFAP20, LGALS9, DNPH1, CAPZB, P2RX1, SERPINA1, MSN, SNAP25, HLA-A, ABHD15, LEPROT, PRDX1, GRK3, SLITRK6, YIPF3, IFIT3, GSDMD, MYLK, ESD, PCDH12, TCEAL4, ABL2, TNFAIP1, CD93, MICALL2, PSMB7, CD81, LAMP5, BTG2, CEBPB, ARHGAP42, CCT2, IL7R, SARAF

Column: Table1.xlsx-Table_S3-Unnamed_1
Caption: Click here for additional data file
Genes (31): CCR2, CD22, ASB2, ABAT, ADAM28, ABCD1, ANXA5, ADAMTS3, ACADM, AICDA, AKR7A3, ABCA1, ANXA1, ADAM8, A2M, AIM2, ATM, ACAP1, BTN2A2, AIF1, DACH1, B3GAT1, ADRM1, CCL3L1, ACP5, ACTA2, ACTN4, ABHD3, AKT3, ABTB1, APOBEC3A

Column: Table1.xlsx-Table_S3-Unnamed_2
Caption: Click here for additional data file
Genes (31): AHCYL2, BIRC5, BCL11B, CD72, DAPK2, AXL, BST2, CCL1, AHSA1, APOL3, ASGR1, CYP27A1, CYBB, CBX6, ABCB1, AHNAK, COL18A1, ACTR3, AKNA, CCNA2, AQP9, CD101, AHCYL1, CASP3, CD14, BCL6, ARHGAP15, BIRC3, BGN, BTNL8, ADAM12

Column: Table1.xlsx-Table_S3-Unnamed_3
Caption: Click here for additional data file
Genes (30): CDKN3, CDC25C, CCL14, ADCY9, CD2, COL1A1, INKA2, CLEC5A, NIBAN3, ATP5F1B, ALCAM, DEPDC5, CD109, ASGR2, CD300LF, COL4A1, BTN3A2, CMA1, SMCO4, BCL2, C1GALT1C1, DDX55, ARHGAP10, ALDH1A2, ADAMTS12, CD200, CALD1, CASQ1, BRIP1, ARHGAP25

Column: Table1.xlsx-Table_S3-Unnamed_4
Caption: Click here for additional data file
Genes (31): COL4A2, FCRL1, C1orf54, F13A1, CPA3, ATP5MG, CD83, BACH2, ADGRE3, FOXP3, CCL23, CCT6B, AQP3, CASP5, COL1A2, CCL20, B3GALNT1, CD300E, C5orf15, COL18A1, DYRK2, ANK1, CDC7, DAB2, CLEC1A, ALDH3A2, BST2, ATP10D, ATP6V1B2, CLCN5, CD86

Column: Table1.xlsx-Table_S3-Unnamed_5
Caption: Click here for additional data file
Genes (31): EGFL7, CD1D, FOSB, GPRC5C, CNPY3, BBS12, CD84, CCL4, CD37, CPM, FCER1G, CDA, DDX17, FCRL3, COL4A2, CENPF, COL1A1, ENPP1, CCL26, PGGHG, ALDH9A1, ITGA4, ATP6V1A, C3AR1, BLK, CXCR4, CDH3, CDC5L, ANKRD22, CARD8, DARS1

Column: Table1.xlsx-Table_S3-Unnamed_6
Caption: Click here for additional data file
Genes (31): BST1, CDK5R1, EMP3, FCRL5, DOCK9, CHST15, FCGR2A, B3GALT2, ENG, CCL5, CRYAB, CFL1, BMI1, CCR5, GIPR, FCGR3B, ALOX15, CCL21, CTSG, CDHR1, CRTAM, COL1A2, CNPY4, GRIN1, CD300LB, BCL2L1, CCL13, L1CAM, FCER1A, CD3D, CSRP2

Column: Table1.xlsx-Table_S3-Unnamed_7
Caption: Click here for additional data file
Genes (31): CALD1, CD180, CLIC2, CD160, CD3E, FGF7, EXOSC9, HLA-E, CXCR6, LIPA, CSF2RA, FCGR2B, CD4, GNG11, CD63, CREB5, ENG, C2CD4A, COL3A1, GPR183, CFP, FCRLA, EGR3, CREB1, AMPD2, CEBPA, C1QB, CCNB1, CCL18, FN1, FCRL4

Column: Table1.xlsx-Table_S3-Unnamed_8
Caption: Click here for additional data file
Genes (29): CTSZ, AMT, DAPK1, FCAR, CNR1, HSPG2, CCR7, MYC, CD19, C2CD4B, GPR65, CD3G, COL4A1, ADA2, C1QC, IFI27, IL21R, FCN1, HDAC9, CXCR1, CD151, EZH2, FCGR3A, CD55, LRP1, GLUD1, CRTC2, CTBS, CD209

Column: Table1.xlsx-Table_S3-Unnamed_9
Caption: Click here for additional data file
Genes (30): FERMT3, CNR2, CD69, CXCL1, CXCR2, LRRC42, ID1, CAPG, GM2A, CD27, CD33, CRTC3, IL5RA, HLA-DQA1, DAZAP2, CD47, IFITM3, DHFR, GDE1, ARL1, KIR2DS1, RUNX2, CA2, CFLAR, GABARAP, DUSP2, CHST12, FTL, CYLD, COL4A2

Column: Table1.xlsx-Table_S3-Unnamed_10
Caption: Click here for additional data file
Genes (29): CSF2, CD8A, GUSB, KIR2DS2, ESCO2, CAMTA1, GPX1, CREB3L4, HSPA6, DLC1, CD36, FFAR2, ELMO2, MARCO, CRYBB1, ID3, GPSM3, SORL1, IL34, CLEC10A, CCL3L3, ATIC, COL6A2, CYTH1, IGFBP5, HVCN1, CMKLR1, CD48, CD38

Column: Table1.xlsx-Table_S3-Unnamed_11
Caption: Click here for additional data file
Genes (31): CLEC4A, HAL, IL1RN, DRC2, ADGRE1, ITGA9, FYN, EIF1, CD79B, IFI27, IRAG2, DAPP1, NCOA4, KIR2DS5, IL18BP, DUSP6, HIVEP2, CSF1, ETS1, FN1, CCNA1, MMP12, DAXX, CD52, ISG15, HIGD1A, ATP5F1A, RUBCN, SOX5, CDK5, CETN3

Column: Table1.xlsx-Table_S3-Unnamed_12
Caption: Click here for additional data file
Genes (30): CSE1L, CLEC17A, EVI5, C1orf162, FOSL1, NCF1, IDH3A, DBNL, CCR9, EXO1, NR4A3, IFITM3, STAT5A, CD53, NOTCH3, GASK1B, CD207, FCRL6, IKZF1, MAK, LGALS1, CLIC3, IL4R, CSNK2A2, NOL11, NEFL, GLIPR1, MNDA, DGKH, PILRA

Column: Table1.xlsx-Table_S3-Unnamed_13
Caption: Click here for additional data file
Genes (29): GNAI1, CD302, FES, CAPZA1, PDGFRL, P2RY14, MRC1, PORCN, GSS, IGF1, MBP, PTGS2, FLT3LG, GEMIN6, IGFBP7, STAT5B, CLEC9A, ITGAL, CD40, PLAT, CD59, NTRK1, MGAM, DLL4, CSTA, FABP1, EXOC6, CSF1R, FUT4

Column: Table1.xlsx-Table_S3-Unnamed_14
Caption: Click here for additional data file
Genes (30): FADD, LGALS1, IFITM2, RARA, HSPA4, FPR1, PSMC4, CSTB, GZMM, CD6, MS4A6A, RNASE3, DPYD, ISG15, GNLY, PDE6C, CEACAM8, IARS1, PTGS1, HELLS, IL3RA, CTSS, CEACAM3, ITGAM, CLTB, S100A10, TLR9, MMP25, MMP15, P2RY10

Column: Table1.xlsx-Table_S3-Unnamed_15
Caption: Click here for additional data file
Genes (28): HSPB6, PNPLA6, GPT2, ITGA2B, SYNM, CLEC4C, CTPS1, MGP, HAPLN3, PTGDR2, CSF3R, REPS1, RNF128, PKD2L2, UPP1, IL26, SP100, FPR2, CD68, CR2, S100A12, S100A4, IL10RB, ITK, PARVG, ERBB3, PELO, ITGB1

Column: Table1.xlsx-Table_S3-Unnamed_16
Caption: Click here for additional data file
Genes (29): PQBP1, PLVAP, FCRL2, ITGB2, HLA-DMB, GZMA, KIF11, IFT80, CTSD, CD7, LAIR2, SIGLEC8, RRP12, HLA-DQA2, S100A6, FRAT2, SIGLEC1, STEAP4, F11R, KLHL7, ICAM2, INPP5F, PSAP, PLEK, KLHL21, DPP4, CAVIN2, SPARC, STAP1

Column: Table1.xlsx-Table_S3-Unnamed_17
Caption: Click here for additional data file
Genes (28): SPARC, IL17A, PRSS23, TNFRSF10C, IL32, SLC6A4, NOS2, KLF5, FGF2, GZMH, TAGLN, KLRF1, FRMD4A, S100B, PTGER2, SIGLEC14, HLA-DPA1, TAGAP, TNFRSF11A, KRT23, CD70, GNG7, ST3GAL6, LAMP3, CYP27B1, LILRA5, KNTC1, TEX264

Column: Table1.xlsx-Table_S3-Unnamed_18
Caption: Click here for additional data file
Genes (26): KRT80, GZMK, TMBIM6, LSP1, TOX4, OSBPL1A, GPR18, DCAF12, TXNIP, HLA-DOB, CD96, PTGIR, HLA-DPB1, SPARC, MAGED1, SPARCL1, RAB1A, IL17C, SIGLEC6, NUF2, FZD2, ISM2, PTGES2, TIMP1, PLAU, CYRIA

Column: Table1.xlsx-Table_S3-Unnamed_19
Caption: Click here for additional data file
Genes (24): NUCB2, ITIH2, S100A8, PKM, ST8SIA4, DYNLL1, PDE4B, IL17F, TPM2, RAB38, RHOA, TAL1, VIM, LAMC1, IL2RB, TGFBI, IVNS1ABP, UBA52, PRC1, GPR27, UPK3A, IFI16, ZCCHC2, FASLG

Column: Table1.xlsx-Table_S3-Unnamed_20
Caption: Click here for additional data file
Genes (22): LCK, VWF, OFD1, SFXN3, STAB1, VIM, PHLDA1, KIR2DL2, RDX, KDM4C, C5AR2, PSAT1, CFHR3, S100A9, LIME1, SIGLEC5, EIF3M, ULBP1, TFEC, IL17RA, FCGR1A, LCORL

Column: Table1.xlsx-Table_S3-Unnamed_21
Caption: Click here for additional data file
Genes (18): LGMN, IL17RC, MICAL3, CHRM3, FGF18, TIPIN, ELMOD3, LTK, RRAGD, HK3, RGS1, OGT, KIR2DL1, LGALS1, PLA2G4A, SIRPG, SLA, MPZL1

Column: Table1.xlsx-Table_S3-Unnamed_22
Caption: Click here for additional data file
Genes (18): ENTPD5, FN1, PDIA4, TPK1, KIR2DL3, NFKBIA, MS4A1, CLEC7A, SMAD4, LMNB1, RAB27B, NKG7, SLC18A2, RTKN2, IL17RE, SLAMF9, LRRC32, HNMT

Column: Table1.xlsx-Table_S3-Unnamed_23
Caption: Click here for additional data file
Genes (18): PIK3IP1, HRH1, SETD7, KIR2DS4, UQCRB, TACSTD2, FSTL1, STX4, IL23A, PHRF1, SLC25A37, PNOC, SAMSN1, RNF125, COL23A1, MAPK7, METTL21A, MC5R

Column: Table1.xlsx-Table_S3-Unnamed_24
Caption: Click here for additional data file
Genes (16): MICA, IGSF6, ILDR1, USP9Y, TRADD, SELL, SIK1, PROK2, TMPRSS3, SPIB, COL4A4, FUCA1, TOGARAM2, KIR3DL1, PTRH2, SNURF

Column: Table1.xlsx-Table_S3-Unnamed_25
Caption: Click here for additional data file
Genes (16): KIR3DL2, RALB, NCR2, MFAP3L, COL5A3, VIM, FUT5, TRAT1, MS4A2, WIPF1, ZAP70, SPCS3, FST, LONRF3, TCL1A, TRIB2

Column: Table1.xlsx-Table_S3-Unnamed_26
Caption: Click here for additional data file
Genes (13): MINPP1, KIRREL3, GATA2, RETNLB, DAB1, NPL, TNFRSF17, FZR1, SH2D6, SRA1, NRP1, ZCRB1, XRCC6

Column: Table1.xlsx-Table_S3-Unnamed_27
Caption: Click here for additional data file
Genes (9): DLEU7, RNF141, TNIP2, KLRC1, MPL, RNASE2, PDCD1, GMPR, TNFAIP2

Column: Table1.xlsx-Table_S3-Unnamed_28
Caption: Click here for additional data file
Genes (9): GPR137B, TNFRSF6B, PDCD1LG2, GBP3, SEC14L1, KLRG1, RPS24, SLC15A3, DOC2B

Column: Table1.xlsx-Table_S3-Unnamed_29
Caption: Click here for additional data file
Genes (8): TNFSF14, GLS2, LAMP2, DUSP14, PDCD6, NME8, MSRB1, RPS7

Column: Table1.xlsx-Table_S3-Unnamed_30
Caption: Click here for additional data file
Genes (9): TREM1, GRB2, EMP1, PRDX1, LILRB5, RPS9, VNN1, SERTAD2, HDC

Column: Table1.xlsx-Table_S3-Unnamed_31
Caption: Click here for additional data file
Genes (8): HDGFL2, IGFBP5, MICB, SIRPA, TREML1, RAE1, ENC1, WNT5B

Column: Table1.xlsx-Table_S3-Unnamed_32
Caption: Click here for additional data file
Genes (7): RAET1E, TREML4, HEY1, F12, KANK2, TMED2, NCR1

Column: Table1.xlsx-Table_S3-Unnamed_33
Caption: Click here for additional data file
Genes (6): LDB3, RETREG1, NFATC2IP, HOXA1, UBD, SIGLEC7

Column: Table1.xlsx-Table_S3-Unnamed_34
Caption: Click here for additional data file
Genes (6): FBXO30, PDPN, LST1, SIGLEC9, HS2ST1, VNN2

Column: Table1.xlsx-Table_S3-Unnamed_35
Caption: Click here for additional data file
Genes (5): FCGR2C, TYRO3, SDCBP, HS3ST1, XPO6

Column: Table1.xlsx-Table_S5-Supplementary_Table-S5_Differentially_expressed_genes_result_between_TMEsubgroups
Caption: Click here for additional data file
Genes (66): CDH1, TRAF3IP3, PTPRC, SUSD3, CD53, IFI44L, HLA-DQA1, GZMB, CXCL11, SP140, CD2, TAGAP, S1PR4, SFRP4, CD37, RGL4, LAMP3, UBD, MS4A1, ZNF831, HLA-DQB1, FCRL5, ZAP70, CXCL9, CD247, GPR18, CD19, GZMK, DENND2D, C3, BANK1, SELL, ARHGAP9, POU2AF1, CXCL14, CCR7, CD69, FDCSP, BLK, PLAC8, RHOH, CD8B, CCL19, CD52, CD48, SP110, TBC1D10C, CYTIP, CHI3L2, STAP1, CD79B, LCK, CXCL13, MX1, PTGDS, TMC8, CD3D, CD3G, GBP5, ISG20, LTB, CXCL10, TCL1A, IL7R, LGALS2, IKZF1

Column: Table1.xlsx-Table_S5-Unnamed_9
Caption: Click here for additional data file
Genes (41): TIMD4, HLA-DPB1, CDH19, CXCL2, LYZ, LUM, CTSH, NMU, UBD, COL3A1, HLA-DPA1, COL1A2, OGN, DNASE1L3, PAPLN, CCL2, CCDC80, FGL2, LGALS2, CCL19, TNC, CSF1R, CD2, IL7R, HLA-DRB5, LTB, ARHGAP36, DCN, AMIGO2, PTGDS, CD74, ITGAD, PTPRZ1, HLA-DMB, ZFP36, HLA-DRB1, C3, CD48, CYB5R2, NTRK1, CCR7

Column: Table1.xlsx-Table_S5-Unnamed_18
Caption: Click here for additional data file
Genes (784): ANXA1, MATN2, ALOX5AP, ANXA11, SP140L, ISG15, CLDN1, CD302, COTL1, CETP, BTLA, LST1, CD52, CXCL12, CENPU, PYGL, GPNMB, PROCR, CD27, SLA, CLIC2, P2RY6, PTPN7, MICALL2, S100A16, MSN, IGFBP5, APOC1, PRKCQ, HLA-DQB1, TNFRSF17, LAMB2, POU2AF1, ITPR3, SLC40A1, PRSS12, GHRL, C3AR1, ACOX2, ANGPTL1, MYOF, TLR6, AQP1, CHI3L1, AIM2, DHRS3, ARHGEF6, HAVCR2, HTRA3, NCF1, KLHL6, CENPA, PTGS2, ICOS, THBS2, S100A10, GSN, CSF2RA, TYMP, TMT1A, CD79B, GADD45B, NMU, RASAL3, MS4A14, MMP9, BTN3A3, FBLN2, DEFA1, TNFSF13B, SIGLEC7, CFHR1, GBP1, STOM, MEI1, PLBD1, ZFP36, FPR1, LUM, CYBRD1, LILRA4, RGS1, HLA-DRB1, TRAF1, TRIM38, IKZF1, ITPKB, CCDC88B, APOE, SPC25, IGFBP7, CH25H, TNFSF10, IFI44L, RILPL2, CCL8, GIMAP1, CXCL1, PLEKHA4, PBXIP1, CST3, EPSTI1, BLNK, ARHGDIB, OGN, MILR1, PPIC, TYROBP, MS4A7, HLA-C, CCL21, CLEC3B, SOCS3, TIPE2, ACP5, TNFRSF1B, TMEM63A, CD96, B2M, CD28, NCKAP1L, IL32, OAS1, CDH19, SOD3, TGFBI, COL6A3, MYO1G, SIGLEC1, EMCN, RAB37, ASPA, TRADD, RCSD1, SLC7A7, TMEM156, TNFRSF11B, CX3CR1, FBN1, THBS4, OAF, HLA-E, CD68, LYZ, IL13RA1, VDR, SV2B, COL1A2, SAT1, HLA-DOB, DAB2, SLFN11, ELF4, MAP3K8, C1QB, PCED1B, RASGEF1A, ZC3H12A, TTK, RASGRP1, STAT5A, HLA-DPA1, DENND1C, CSF1R, INHBA, IQGAP2, HLA-B, HLA-G, HHEX, BTK, TMC8, TNC, EMP2, APOL3, EVI2B, IDO2, KANK2, CIB1, LAMC2, TGM2, TAGAP, CD300LF, CD163, APOL2, CHI3L2, NKX6-2, ARHGAP9, SLC15A3, HLA-DQA1, NUPR1, ANXA2R, CMTM7, FCN2, CYP1B1, IFI44, MT1X, STAT6, OSR2, RABGAP1L, RAB31, CD247, LCP1, CXCR6, CDH1, RASIP1, PARP9, DLK1, PHF11, CD19, SPARC, STK10, ITM2A, FGL2, IER3, CTSH, LEF1, SLCO2A1, SH3TC1, S100B, TNFAIP2, LAMA2, SYTL1, S100A11, RARRES2, SHE, SP110, MYLK, MX1, HSH2D, MCOLN2, CEBPE, CXCL11, GBP2, SFRP4, CD82, MS4A6A, EPHA3, CSTA, TASL, HOPX, TP63, IL33, SLFN5, MEOX2, LTB, RIGI, CCR5, PBK, PLA2G4A, FMO2, FOXO1, MFNG, MOXD1, TLR1, IL1R2, NKG7, IL6, PTPRZ1, CD53, COL15A1, OMD, DLGAP5, SGK1, TNFSF14, HLA-DMA, AEBP1, TRIM56, SPHK1, CRISPLD2, BANK1, ICAM1, UNC93B1, RGCC, UBASH3A, PLSCR1, MX2, IL4I1, WIPF1, FOSB, MND1, RUNX3, COL12A1, TICRR, TRAF3IP3, RARRES1, EOMES, ARRDC2, DCN, TNFSF12-TNFSF13, NEIL3, FILIP1L, LAT2, MVP, SLC22A3, CRHBP, RIN3, SLC1A3, LXN, PAPLN, TSPAN32, ADH1A, UBA7, IL3RA, CD2, IDO1, C1QC, HLA-DPB1, SERPINA1, PARP14, TNS3, SLC18B1, P3H2, GNLY, PTPRCAP, NPC2, DOCK8, TRIM22, DHX58, AOC3, ARHGAP25, CLEC4G, CYBB, DENND2D, PLEKHH2, CD3D, IFIH1, TMEM154, CD74, FGR, CPXM2, SLC9A9, MFAP5, RNASET2, NGFR, MAL, SLCO2B1, SPIB, GIMAP5, IKBKE, F13A1, FMOD, FCER1A, MEOX1, EVI2A, GMFG, TGFB1, ECHDC2, CCL11, USP18, MT1G, MS4A4A, MT1E, BST2, MAP3K6, CXorf65, GIMAP7, IL16, CCL18, TLR5, FLT3, NMI, CXCL14, CCL19, VSIG4, KLRC3, GPR18, PTPN6, CARD16, IL7R, GLI1, AHNAK, CARD6, GAS7, CD72, C1orf54, CAPG, CPNE5, NLRC3, C4B, PLSCR4, COL27A1, SUSD3, ABI3BP, SLAMF8, HCK, CASP4, NOSTRIN, HERC6, IFI16, ANXA2, KLRB1, PLP1, COL5A1, TEP1, CGNL1, SELE, ICAM3, ADA, STAB2, RRBP1, PRSS23, CFD, APOBEC3G, COL6A2, SPRY1, CXCL9, RNASE6, CPVL, JUNB, IL18R1, CCR1, CASP5, KLRK1, C2, ARAP2, SERTAD1, CPZ, ZBP1, ARHGAP24, PLCG2, MAN1C1, ERP27, SERPINB9, CD69, GZMB, GGT5, SIPA1, RHBDF1, ARHGEF26, SELL, SVEP1, HEPH, EMP3, FXYD5, MYCN, C1QA, GP1BA, COL16A1, PDLIM1, CD38, CCND2, SH2D1A, P2RY13, CXCL10, IFI30, BCL3, ARHGAP36, PLAC8, SAMD9, ARHGAP4, TXK, CXCL2, LGALS2, HES1, LGALS3, TNXB, LAMP3, AMIGO2, PTGER4, ISG20, EDNRB, CYTH4, BTN3A1, PIEZO1, FDCSP, F2RL2, ALOX5, TIMP1, BLK, PSTPIP1, GZMK, CD37, CCL2, SELENBP1, ARPC1B, FCRL5, TLR8, RGL4, COL8A2, TCIRG1, EFEMP1, ZAP70, FOLR2, RTP4, LGALS9, THBS1, COPZ2, CEMIP, FLI1, CKAP2L, ROBO4, CD1D, ENG, FCGRT, GFI1, MALL, GSDMD, S100A8, GPR171, CCR7, AOAH, ANGPTL4, SMOC2, IL18, IL21R, IL1R1, NR4A2, NFIX, NCF4, RASSF4, ECM2, TAP1, ADAMDEC1, PLAT, CEBPB, IRF1, EFCC1, BIN2, ZNF366, ISLR, MYL9, GLI3, SP140, FAM78A, RELB, IL10RA, PYCARD, S100A13, PLK4, ADH1C, SACK1D, DPT, SIRPG, JAK3, GBP4, CXCL13, CD33, SELPLG, FCRL1, AXL, CCDC80, MS4A1, CD1C, IL1B, ITGB7, CORO1A, RGS18, HCST, C3, IL15RA, PSMB9, ERAP2, EXO1, SAMSN1, COL3A1, ETS1, GPR34, HOXA7, APOL6, RNF144B, ITGAX, ZCCHC24, SASH1, S100A4, LMO2, NR2F2, IL18RAP, PTAFR, ACSF2, FASLG, HNMT, PREX1, CD3G, CPLX3, IL4R, IRF7, TNFRSF1A, HLA-DQB2, PLAU, TMEM71, FUCA1, CXCR3, RAB20, MT1H, C7, OASL, LCP2, HMOX1, MT2A, CD40, SIT1, CD8B, TRPV2, FNDC1, MYOT, REST, COMP, CRTAM, EPB41L2, GALNT10, FHL2, COL4A4, PSMB8, S1PR4, FCN1, CLIC5, MYH11, NTRK1, PLEKHF2, TIMD4, NNMT, THBD, SPARCL1, IGSF6, MEGF6, TDO2, TLR7, CCL14, BATF, ZNF831, STAT1, SKAP2, STAP1, CD48, KCNE4, S1PR1, DGKA, TEX15, MLKL, PRDM16, CIITA, TLR4, PTGS1, SKAP1, ATP1A2, MYO1E, FGD3, ADAP2, MICB, DNASE1L3, TAPBP, LCK, PLA2G7, MT1B, PTGDS, TMC6, ACSS1, VNN2, MGLL, NFKBIZ, CD93, RNASE4, APOD, DUSP2, CTSS, ARHGAP30, HLA-F, STK17B, CARD10, PHLDB2, TIGIT, RHOH, NR4A3, ZFP36L1, ALDH1A1, RHBDF2, FERMT3, RASSF2, GIMAP6, NPY1R, KIF18A, A2M, DUSP5, EMP1, CTSK, CPQ, CD84, AHR, GIMAP8, MGP, STAB1, ITGAD, TLR2, NID2, SIGLEC10, CYTIP, CLDN5, STK17A, GIMAP4, P2RY8, PTPN22, CLEC2B, ERCC6L, TIMP3, PTPRC, INPP5D, IL6R, APBB1IP, NCF2, ADAMTSL3, NFATC1, CEBPD, TBXAS1, THEMIS2, HLA-DRB5, XAF1, UBD, KIAA1755, CLEC4E, CAV1, CRYAB, PXDC1, DRAM1, B4GALT1, DEF6, HCLS1, SYK, COL1A1, SRPX, PLEK, LAIR1, NOD2, SLAMF7, TGFBR2, TCL1A, ACSL5, OLFML2A, GIMAP2, GBP5, DPEP2, KANK1, TMBIM1, IGFBP4, FMO3, TNFRSF14, TRPM2, SASH3, SAMD3, ADAM28, LRP10, ATP10A, TNFAIP8, PTPRE, HLA-DQA2, RGS16, WWTR1, MDFIC, PARVG, SRGN, FAP, ELF1, PECAM1, SCN4B, WDFY4, TBX21, PDK4, EGFL7, CTSC, BTN3A2, PODN, RASSF5, TBC1D10C, ASB2, CCL4, ZNF683, HLA-DMB, MYO1F, ARHGAP15, DOCK2, ZNF695, HLA-A, IRF8, CLEC10A, YBX3, IL1RAP, TFPI, IRAG2, CCL5, LATS2, NPL, CST7, TCF7, SELP, KYNU

Column: Table1.xlsx-Table_S6-Supplementary_Table-S6_Cox_regression_result_of_genes_in_group_A_and_B
Caption: Click here for additional data file
Genes (48): TMEM156, CPLX3, XAF1, RGL4, IKZF1, ZFP36L1, IL6R, IKBKE, TLR2, CEBPB, SH3TC1, HCK, HCST, MX2, STAT1, TCF7, PODN, ANGPTL1, PLEKHH2, NFKBIZ, MS4A1, ZC3H12A, FPR1, KLRK1, THBD, S1PR4, FERMT3, CLEC4G, ZAP70, AMIGO2, UBASH3A, UBA7, THEMIS2, DRAM1, PHF11, SRGN, TRADD, GSN, SYK, IL13RA1, ATP1A2, ADAMTSL3, UBD, BATF, PREX1, GSDMD, IL1B, CCL19
